Paper: PMC11443199
Gene lists read by software from the paper's tables and supplementary files (Rummagene). Names were converted to human gene symbols, whatever the organism studied; row order is not kept.

Column: ccr-23-0395_supplementary_data_1_suppds1.docx-3-Gene
Genes (6): PCLO, RB1, RELN, NEB, CPS1, ROS1
